Paper: PMC6915705
Source: Rummagene, which extracts columns of genes from supplementary tables. Genes are given as human symbols even where the study used another organism, and not in the table's order.

Column: 41598_2019_Article_55779.nxml--Fractions
Caption: of the purified proanthocyanidins fractions from A. crassiflora fruit peel are shown in Table **1**  Total phenols and proanthocyanidins contents of fractions from A. crassiflora fruit peel. Values expressed as mean ± standard deviation. Note: EtOAc: ethyl acetate fractionF1F2F3F4F5F6F7F8F9F10F11F12EtOAc
Genes (10): ATP5PF, F11, F8, F7, F9, F5, F10, F12, F2, F3
